Paper: PMC4488404
Source: Rummagene, which extracts columns of genes from supplementary tables. Genes are given as human symbols even where the study used another organism, and not in the table's order.

Column: jvms-77-677-S001.pdf-0-Unnamed_0
Caption: to drug resistance were designed using the Primer3 software (http://bioinfo.ut.ee/primer3-0.4.0/) and are listed in “**Supplementary file 1**  Supplement
Genes (13): ABCB1, ABCC1, ABCG2, BCL2, GSTA4, GSTP1, MGMT, MLH1, MSH2, MSH3, MSH6, PMS2, TP53

Column: jvms-77-677-S001.pdf-2-Unnamed_0
Caption: to drug resistance were designed using the Primer3 software (http://bioinfo.ut.ee/primer3-0.4.0/) and are listed in “**Supplementary file 1**  Supplement
Genes (13): ABCB1, ABCC1, ABCG2, BCL2, GSTA4, GSTP1, MGMT, MLH1, MSH2, MSH3, MSH6, PMS2, TCEAL1
